Paper: PMC9995513
Source: Rummagene, which extracts columns of genes from supplementary tables. Genes are given as human symbols even where the study used another organism, and not in the table's order.

Column: 41420_2023_1361_MOESM2_ESM.docx-0-Symbol
Caption: the Gene Score provided by the website, NLRP3 presented the highest score (Supplementary Table **1**)  Supplementary Tables
Genes (13): CCL20, CCL4, CXCL2, CXCL3, EDN1, EDN2, ICAM1, IER3, IL1B, IL1RN, NLRP3, PLAUR, PTX3
